Paper: PMC12462046
Gene lists read by software from the paper's tables and supplementary files (Rummagene). Names were converted to human gene symbols, whatever the organism studied; row order is not kept.

Column: 13023_2025_Article_4001.nxml-Table_4-Gene
Genes (8): PKD1 NPHP3 BBS2 KMT2D TMEM67 CHD7 CEP290 TTC8
